Paper: PMC9317954
Gene lists read by software from the paper's tables and supplementary files (Rummagene). Names were converted to human gene symbols, whatever the organism studied; row order is not kept.

Column: cancers-14-03430.nxml--Unnamed_0
Caption: BicC family RNA-binding protein 1 (BICC1), Ras-related protein Rab-32 (RAB32), and thrombospondin 1 (THBS1) (**Table 1**)  Eight gene candidates based on siRNA library screeningGene SymbolIGFBP7CADM1COL5A1AKT3PTPRMBICC1RAB32THBS1
Genes (8): IGFBP7, THBS1, RAB32, AKT3, BICC1, COL5A1, CADM1, PTPRM
